Paper: PMC4640233
Source: Rummagene, which extracts columns of genes from supplementary tables. Genes are given as human symbols even where the study used another organism, and not in the table's order.

Column: 13293_2015_43_MOESM2_ESM.xlsx-Antibody_List_111913-Unnamed_1
Genes (77): BCL2, IL1B, UBC, SHH, GRIN1, MAP1B, GAD2, S100B, ERBB4, H3-4, BAD, PTEN, CSTB, CTNNB1, PKNOX1, STAT3, PIK3CA, MAP2, CHAT, ADARB1, CDK5R1, GRIA3, PPP3CA, SNCA, FTCD, PPP2R1A, AKT1, RPS6, FYN, FMR1, RRP1, RCAN1, PRMT3, DYRK1A, GRIN2B, ITSN1, ETS2, GRIA2, MAPK14, MAPT, EIF4B, SHANK2, CREB1, RPTOR, ELK1, GSK3B, NUMB, CDK5, SYP, MAPK8, RPS6KA3, APP, ARC, TH, GFAP, CAT, NOS1, PRKCA, JAK2, CAMK2B, EGR1, CASP3, GRIN2A, BRAF, BDNF, DLG4, CBS, NTRK1, GRIA4, SOD1, BAX, RPS6KB1, MTOR, AGER, PRKAA1, TIAM1, BACE1
